Paper: PMC10893329
Source: Rummagene, which extracts columns of genes from supplementary tables. Genes are given as human symbols even where the study used another organism, and not in the table's order.

Column: pharmaceutics-16-00244.nxml-Table_1-Gene
Genes (31): HRH3, NEUROD2, DRD1, COMT, DRD2, HTR7, BDNF, EP300, PRKAR2B, HTR3A, GRM3, HTR2A, NPY5R, SV2C, PTPRD, RGS2, FTO, SLC18A2, GLP1R, CYP2D6, MC4R, SNAP25, CYP3A4, RELN, HTR2C, HRH4, NOS1AP, HSD11B1, DISC1, SULT4A1, PLEKHA6
